Paper: PMC9670631
Gene lists read by software from the paper's tables and supplementary files (Rummagene). Names were converted to human gene symbols, whatever the organism studied; row order is not kept.

Column: 12951_2022_1683_MOESM1_ESM.doc-1-Gene
Caption: the concentration of sorafenib had a significant influence on the self-assembly of Sora-MNC (Fig. **1**)  Additional file 1: Figure S1. Representative TEM images of (A) Sora-MNC-2 and (B) Sora-MNC-3. Figure S2. Zeta potential distribution profiles of (A) Sora-MNC formulations and (B) HA-EGCG, HA and sorafenib. HA-EGCG (10 mg mL−1) and HA (10 mg mL−1) were dissolved in deionized water. Sorafenib was first dissolved in methanol at 1 mg mL−1 and then 10-fold diluted with water for the zeta potential measurement. Figure S3. Stability of HA-EGCG micelles in 10% (v/v) fetal bovine serum over 5 days. Mean ± SD (n = 3). Figure S4. Anti-leukemic activity of Sora-MNC-1, HA-EGCG and EGCG on (A) MOLM-14 and (B) MV-4-11 cells as a function of EGCG unit concentration. Mean ± SD (n = 4). Figure S5. Median effect plots showing eradication of (A) MOLM-14 and (B) MV-4-11 cells treated with free sorafenib, HA-EGCG or their combination (Sora-MNC-1). Cytotoxicity data were plotted using the linearized median effect equation, log(fa/fu) = m log(D) – m log (Dm), where fa is the fraction of killed cells, fu is the fraction of survived cells, D is the dose applied, Dm is the median effective dose. The resultant plot gave the slope of m and the y-axis intercept of – m log (Dm). Figure S6. Hemolysis assay. (A) Representative photograph of mouse red blood cells treated with PBS, Triton X-100 (1%), or Sora-MNC-1 at various sorafenib doses for 1 h at 37 °C. (B) Effect of different treatments on the absorbance at 576 nm (an indicator of hemoglobin leakage from red blood cells). Figure S7. Flow cytometric detection of CD44 in MOLM-14, MV-4-11 and bone marrow stromal cells labeled without (left panel) or with FITC-tagged anti-CD44 antibody (right panel). Figure S8. (A) Z-average sizes and zeta potential values of Sora-MNC, DyLight 488-labeled MNC and DyLight 800-labeled MNC. (B) Fluorescence emission spectra (λex=400 nm) of DyLight 488 dye (0.312 µg mL−1) and DyLight 488-labeled MNC (Sorafenib concentration=0.8 µg mL−1). (C) Fluorescence emission spectra (λex=750 nm) of DyLight 800 dye (2.5 µg mL−1) and DyLight 800-labeled MNC (Sorafenib concentration=4 µg mL−1). Figure S9. KEGG map of differentially expressed genes (DEGs) involved in the tricarboxylic acid (TCA) cycle. The gradient color scale indicates upregulation (red) and downregulation (green) of gene expression calculated as log2 fold change. The names of DEGs selected for qPCR analysis are highlighted in blue. FH: Fumarate hydratase, SDHA: succinate dehydrogenase, OGDH: 2-oxoglutarate dehydrogenase, IDH1: isocitrate dehydrogenase 1. Figure S10. KEGG map of DEGs involved in the aminoacyl-tRNA biosynthesis. The gradient color scale indicates upregulation (red) and downregulation (green) of gene expression calculated as log2 fold change. The names of DEGs selected for qPCR analysis are highlighted in blue. LARS: leucyl-tRNA synthetase, FARSA: phenylalanyl-tRNA synthetase. Figure S11. Low-magnification images of H&E and immu [...]
Genes (9): EIF4E, SDHA, ACTB, RPS6KB1, FARSA, LARS1, IDH1, OGDH, FH
